Paper: PMC9637781
Source: Rummagene, which extracts columns of genes from supplementary tables. Genes are given as human symbols even where the study used another organism, and not in the table's order.

Column: Table_2.xlsx-2D_Molecular_function_genes-Supplementary_Table_2D_List_of_DEGs_d65_contained_in_GO_category_Transcription_regulator_activity_see_Table_2C
Caption: listed according to adjusted p-values and number of DEGs in each category (gene count; **Supplementary Tables 2A,C**)  Click here for additional data file
Genes (25): BARHL2 BHLHE22 DMRT3 DMRTA1 DMRTA2 EBF2 EMX1 EOMES ETS1 HMGA2 LEF1 LHX6 LMX1A NEUROD1 NEUROD4 NEUROD6 NEUROG1 NEUROG2 NHLH1 NUPR1 OTX1 TFAP2C TLE2 ZNF248 ZNF732

Column: fnmol-15-988993.nxml--Gene_symbol
Caption: DEGs (Figure 3A). We observed that 15 out of the 23 DEGs are TFs (**Table 1**)  Differentially expressed genes (DEGs) identified in MW-iPSC NSC and MW-iPSC GABA that belong to the top enriched GO terms for biological processes and molecular functionsiPSC-NSC (d10)FOXG1SEMA5AiPSC-GABA (d65)BARHL2BCANCOL8A1CXCL12DMRT3DMRTA2DRD1EBF2EMX1EOMESETS1GDF7HMGA2ITGB5LEF1LHX6LMX1ALRRK2MMP14NEUROD1NEUROD6NEUROG1OTX1
Genes (25): BARHL2 BCAN COL8A1 CXCL12 DMRT3 DMRTA2 DRD1 EBF2 EMX1 EOMES ETS1 FOXG1 GDF7 HMGA2 ITGB5 LEF1 LHX6 LMX1A LRRK2 MMP14 NEUROD1 NEUROD6 NEUROG1 OTX1 SEMA5A

Column: Table_4.XLSX-epilepsy_associated_genes-Supplementary_Table_3_DEGs_and_Epilepsy-associated_genes_used_in_the_STRING_analysis; Table_3.xlsx-epilepsy_associated_genes-Supplementary_Table_3_DEGs_and_Epilepsy-associated_genes_used_in_the_STRING_analysis
Caption: Click here for additional data file
Genes (100): ACTA2 ADARB2 ALCAM AMIGO2 ANXA1 BARHL2 BCAN BHLHE22 C8orf34 CADPS2 CAV1 CAVIN1 COL16A1 COL6A3 COL8A1 CREB5 CXCL12 CYP26A1 DGKG DMRT3 DMRTA1 DMRTA2 DRD1 EBF2 EMP1 EMX1 EOMES ERICH3 ETS1 FGD3 FGF1 FOXG1 FREM2 GAD1 GDF7 HEPACAM HMGA2 HNMT HS3ST4 IGFBP5 INSYN2A ITGB5 ITPR2 KLHL14 KMT2D LAMA4 LCN9 LEF1 LHX6 LMX1A LRRK2 MAB21L1 MAOB MASP1 MLC1 MMP14 NEUROD1 NEUROD4 NEUROD6 NEUROG1 NEUROG2 NHLH1 NPTX1 NUPR1 NXPH1 OLFML2A OTX1 PAPPA2 PDYN POLR2A RASGRF2 RGS6 RPS18 RSPO2 RSPO3 RYR2 S100A10 S1PR3 SEMA5A SERTM1 SHISA2 SLC17A7 SLC17A8 SLC2A13 SORBS2 SPARCL1 SPTSSB SST STUM SYTL5 TFAP2C TFPI TLE2 TMEM255A TMEM47 USP44 VSTM2A ZEB2 ZNF248 ZNF732

Column: Table_4.XLSX-epilepsy_associated_genes-Unnamed_1; Table_3.xlsx-epilepsy_associated_genes-Unnamed_1
Caption: Click here for additional data file
Genes (82): AARS1 ADGRV1 ADRA2B ALDH7A1 ALG13 ARHGEF9 ARV1 CACNA1A CACNA1H CACNB4 CASR CDKL5 CERS1 CHD2 CHRNA2 CHRNA4 CHRNB2 CLCN2 CPA6 CSTB DEPDC5 DNM1 DOCK7 EEF1A2 EFHC1 EPM2A FGF12 FRRS1L GABRA1 GABRB1 GABRB3 GABRD GABRG2 GAL GNAO1 GOSR2 GRIN2A GRIN2B GRIN2D GUF1 HCN1 ITPA KCNA2 KCNB1 KCNC1 KCNMA1 KCNQ2 KCNQ3 KCNT1 KCTD7 LGI1 LMNB2 NECAP1 NHLRC1 PCDH19 PLCB1 PNPO PRDM8 PRICKLE1 PRRT2 SCARB2 SCN1A SCN1B SCN2A SCN8A SCN9A SIK1 SLC12A5 SLC1A2 SLC25A12 SLC25A22 SLC2A1 SLC6A1 SPTAN1 ST3GAL3 ST3GAL5 STX1B STXBP1 SZT2 TBC1D24 UBA5 WWOX

Column: Table_4.XLSX-epilepsy_associated_genes-Unnamed_2; Table_3.xlsx-epilepsy_associated_genes-Unnamed_2
Caption: Click here for additional data file
Genes (72): ADGRG1 AFG2A AMPD2 ANKLE2 ARFGEF2 ARX ASPM ATN1 CASK CCDC88C CDK5 CENPE CLP1 CNTNAP2 COL4A2 CPAP DCX DIAPH1 EMX2 ERMARD EXOSC3 FIG4 FLNA HERC1 IER3IP1 KATNB1 KIF11 KIF2A KIF5C LAMB1 LAMC3 MED17 MFSD2A MPDZ NDE1 NSDHL OCLN OPHN1 PAFAH1B1 PCLO PIK3R2 PLEKHG2 PNKP PPP1R15B PTCH1 RELN RTTN SASS6 SEPSECS SLC12A6 SLC20A2 SNIP1 SRPX2 STAMBP STRADA SYN1 TRMT10A TSC1 TSC2 TSEN15 TSEN2 TSEN54 TUBA1A TUBA8 TUBB2A TUBB2B TUBB3 TUBG1 VPS53 WDR62 WDR73 XPR1

Column: Table_4.XLSX-epilepsy_associated_genes-Unnamed_3; Table_3.xlsx-epilepsy_associated_genes-Unnamed_3
Caption: Click here for additional data file
Genes (126): AARS1 ABAT ALDH7A1 ALG13 ANKRD11 AP4B1 ARHGEF9 ARX ATP1A2 ATP1A3 ATP6AP2 CACNA1A CACNA2D2 CACNB4 CARS2 CDKL5 CHD2 CHRNA2 CHRNA4 CHRNA7 CHRNB2 CLCN2 CLN3 CNTNAP2 COQ4 CSTB DEPDC5 DHCR7 DNM1 DOCK7 EEF1A2 EPM2A FARS2 FLNA FOXG1 GABRA1 GABRB3 GABRD GABRG2 GLI3 GLRA1 GLRB GNAO1 GRIN1 GRIN2A GRIN2B GRIN2D HCN1 HNRNPU IQSEC2 KCNA2 KCNB1 KCNC1 KCNH5 KCNJ11 KCNJ6 KCNMA1 KCNQ2 KCNQ3 KCNT1 KMT2A LGI1 MAGI2 MBD5 MECP2 MEF2C MTOR NARS2 NDP NDUFA1 NECAP1 NEDD4L NEXMIF NHLRC1 NPRL2 NPRL3 NRXN1 PCDH19 PIGA PIGO PIGQ PLCB1 PNKP PNPO POLG PPT1 PRICKLE1 PRICKLE2 PRRT2 PTEN PURA SCN1A SCN1B SCN2A SCN8A SETBP1 SIK1 SLC12A5 SLC13A5 SLC1A2 SLC25A22 SLC2A1 SLC35A2 SLC6A1 SLC6A5 SLC9A6 SMC1A SNAP25 SPTAN1 SRPX2 ST3GAL3 STX1B STXBP1 SYN1 SYNGAP1 SZT2 TARS2 TBC1D24 TCF4 TNK2 TPP1 UBE3A VARS2 WDR45 WWOX ZEB2

Column: Table_1.xlsx-DEGs_d10-Unnamed_5
Caption: revealed similar patterns. However, in NSC we identified 12 DEGs (adjusted p-value < 0.05; **Supplementary Table 1A**)  Click here for additional data file
Genes (9): ACTA2 CREB5 CYP26A1 FOXG1 KMT2D POLR2A RPS18 SEMA5A SORBS2

Column: Table_1.xlsx-DEGs_d65-Supplementary_Table_1B_Differentially_expressed_genes_DEGs_in_transcriptomes_of_MW-iPSC_GABA_vs_Ctl-iPSC_GABA_d65
Caption: revealed similar patterns. However, in NSC we identified 12 DEGs (adjusted p-value < 0.05; **Supplementary Table 1A**)  Click here for additional data file
Genes (90): ADARB2 ALCAM AMIGO2 ANXA1 BARHL2 BCAN BHLHE22 C8orf34 CADPS2 CAV1 CAVIN1 COL16A1 COL6A3 COL8A1 CXCL12 DGKG DMRT3 DMRTA1 DMRTA2 DRD1 EBF2 EMP1 EMX1 EOMES ERICH3 ETS1 FGD3 FGF1 FREM2 GAD1 GDF7 HEPACAM HMGA2 HNMT HS3ST4 IGFBP5 INSYN2A ITGB5 ITPR2 KLHL14 LAMA4 LCN9 LEF1 LHX6 LMX1A LRRK2 MAB21L1 MAOB MASP1 MLC1 MMP14 NEUROD1 NEUROD4 NEUROD6 NEUROG1 NEUROG2 NHLH1 NPTX1 NUPR1 NXPH1 OLFML2A OTX1 PAPPA2 PDYN RASGRF2 RGS6 RSPO2 RSPO3 RYR2 S100A10 S1PR3 SERTM1 SHISA2 SLC17A7 SLC17A8 SLC2A13 SPARCL1 SPTSSB SST STUM SYTL5 TFAP2C TFPI TLE2 TMEM255A TMEM47 USP44 VSTM2A ZNF248 ZNF732

Column: Table_1.xlsx-DEGs_d65-Unnamed_5
Caption: revealed similar patterns. However, in NSC we identified 12 DEGs (adjusted p-value < 0.05; **Supplementary Table 1A**)  Click here for additional data file
Genes (87): ADARB2 ALCAM AMIGO2 ANXA1 BARHL2 BCAN BHLHE22 C8orf34 CADPS2 CAV1 CAVIN1 COL16A1 COL6A3 COL8A1 CXCL12 DGKG DMRT3 DMRTA1 DMRTA2 DRD1 EBF2 EMP1 EMX1 ERICH3 ETS1 FGD3 FGF1 FREM2 GAD1 GDF7 HEPACAM HMGA2 HNMT HS3ST4 IGFBP5 INSYN2A ITGB5 ITPR2 KLHL14 LAMA4 LCN9 LEF1 LHX6 LMX1A LRRK2 MAB21L1 MAOB MASP1 MLC1 MMP14 NEUROD1 NEUROD4 NEUROD6 NEUROG1 NEUROG2 NHLH1 NPTX1 NUPR1 NXPH1 OLFML2A OTX1 PAPPA2 PDYN RASGRF2 RGS6 RSPO2 RSPO3 RYR2 S100A10 S1PR3 SERTM1 SHISA2 SLC2A13 SPARCL1 SPTSSB SST STUM SYTL5 TFAP2C TFPI TLE2 TMEM255A TMEM47 USP44 VSTM2A ZNF248 ZNF732
